Gene lists read by software from the paper's tables and supplementary files (Rummagene). Names were converted to human gene symbols, whatever the organism studied; row order is not kept.

Genes (5): SMN1 PDGFRB KIT ANO1 ALK
Column: 1477-7819-12-186.nxml--Antigen
Caption: The antibodies used are listed in Tables 1 and **2**  Antibodies used in immunostaining in immunohistological analysesSMADesminPan-cytokeratinKITALKPDGFRDOG1IgGIgG4

Paper: PMC4083143
